Paper: PMC8122567
Gene lists read by software from the paper's tables and supplementary files (Rummagene). Names were converted to human gene symbols, whatever the organism studied; row order is not kept.

Column: 13046_2021_1978_MOESM10_ESM.docx-0-
Caption: between the knockdown and control group ≥0.1 were set as screening conditions. We identified **6**  Additional file 10: Supplementary Table 6
Genes (8): NAV1 SMARCD1 TERF1 PTPMT1 GAB1 MAPK11 HDAC7 FER
